Gene lists read by software from the paper's tables and supplementary files (Rummagene). Names were converted to human gene symbols, whatever the organism studied; row order is not kept.

Genes (58): ADH1B, ALDH1A1, AMY2A, AMY2B, AQP8, ASNS, BCAS1, CA4, CEL, CELA2A, CELA3B, CLDN18, COBLL1, CPA1, CPA2, CTRC, CTRL, CTSE, CUZD1, CXCL14, DTNA, EPHX2, ERP27, FGL1, GATM, GCNT3, GOLGA8N, GP2, GSDMB, GSTA1, KLK1, KRT78, LAMA3, LAMB3, LAMC2, LMF2, LYPD3, MIA, MISP, MKNK1, OSTC, P4HB, PBLD, PDIA2, PLA2G1B, PLAU, PLIN2, PNLIP, PNLIPRP1, S100A2, SFRP4, SLC16A3, SLC3A1, SPON2, SSR3, SYCN, TBL2, TRIM29
Column: 12967_2024_5377_MOESM3_ESM.xlsx-Table_S1_prognostic-associated-Table_S1_prognostic-associated_proteins

Paper: PMC11212360
